Paper: PMC7590670
Gene lists read by software from the paper's tables and supplementary files (Rummagene). Names were converted to human gene symbols, whatever the organism studied; row order is not kept.

Column: 12885_2020_Article_7541.nxml--Ensembl_ID; 12885_2020_Article_7541.nxml--Gene
Caption: on HGSOC prognosis in OS (P = 0.005). Longitudinally, low FAP expression group had 9**1**  Significant difference of Predicted gene influenced by FAP in HSOC overall survival COX analysisFAPFN1COL16A1COL5A1COL8A1COL4A1
Genes (6): FN1 COL16A1 COL4A1 COL5A1 FAP COL8A1
